Paper: PMC7039248
Source: Rummagene, which extracts columns of genes from supplementary tables. Genes are given as human symbols even where the study used another organism, and not in the table's order.

Column: v1.xml-Table_1-Gene_Symbol
Genes (18): PRKCE, CLVS2, OSTF1, NECAB2, PPFIA2, ANXA11, SMS, ATP8A1, DGKG, RGS14, KCTD4, RYR2, ACTN2, GPC1, NRP1, CADPS, MCU, SLC25A22
